Paper: PMC5544772
Gene lists read by software from the paper's tables and supplementary files (Rummagene). Names were converted to human gene symbols, whatever the organism studied; row order is not kept.

Column: 41598_2017_Article_7556.nxml--Common_names
Caption: identified and quantified proteins reveals a significant asymmetry towards the low H/L ratios (Fig. **1**)  Type I membrane proteins identified by SILAC screen for substrates of RHBDL2 that were selected for validationBCAMCdh2 (Ncadh)Spint1Cadm1DDR1BSGDCBLD2/CLCP1/ESDNEFNB2KIRRELEFNB1FRAS1UCEEGFLDLRADAM15CPDIL6RS1PACEGLG1PLXNB2UNC5C
Genes (16): ACE, ADAM15, BCAM, BSG, CPD, EFNB1, EFNB2, FRAS1, GLG1, IL6R, KIRREL1, LDLR, MBTPS1, NAGPA, PLXNB2, UNC5C
